Source: Rummagene, which extracts columns of genes from supplementary tables. Genes are given as human symbols even where the study used another organism, and not in the table's order.

Genes (11): CDK2 CYP19A1 ESR1 ESR2 GSK3B HSP90AA1 PPARG PRKACA PTGS1 PTGS2 PTPN1
Column: mmc1.docx-3-Gene
Caption: Multimedia component 1

Paper: PMC9805948
